Paper: PMC8176655
Gene lists read by software from the paper's tables and supplementary files (Rummagene). Names were converted to human gene symbols, whatever the organism studied; row order is not kept.

Column: v1.xml-Table_1-Antibody
Genes (5): RIPK1, RBPMS, EDA, RIPK3, GFAP
